Paper: PMC9820680
Source: Rummagene, which extracts columns of genes from supplementary tables. Genes are given as human symbols even where the study used another organism, and not in the table's order.

Column: ijms-24-00561.nxml--Gene
Caption: and run on a StepOne instrument (Thermo Fisher Scientific) using the primers listed in **Table 2**  The sequence of the primers used in the qPCR experimentKRT84RHCGMGST1FGL2HSPA8ACTB
Genes (6): ACTB, FGL2, HSPA8, KRT84, MGST1, RHCG
